Paper: PMC2853515
Source: Rummagene, which extracts columns of genes from supplementary tables. Genes are given as human symbols even where the study used another organism, and not in the table's order.

Column: 1476-4598-9-65-S3.XLS-Tabelle1-Unnamed_3
Caption: 240 kDa region (band 2). Two slices corresponding to the putative heterotrimer signals (bands **3**)  Additional file 3Mass spectrometry of proteins and protein complexes reactive with laminin-γ2 specific antibodies as indicated in Figure 4a. Proteins were identified through SDS-PAGE combined with nano-high performance liquid chromatography coupled online with electrospray ionization tandem mass spectrometry. MS/MS data were used for protein identification by performing searches in the human IPI database with Mascot and for the calculation of spectral counts as a relative quantitative measure for protein abundance. Proteins were identified with a false discovery rate of 5%  Click here for file
Genes (126): LAMB3, FLNA, CYFIP1, CD44, C3, CCT2, KPNB1, TF, LAMA3, ENO1, HSP90AA1, F5, ALB, TCP1, PKM, AGRN, LAMC2, TUBB, HSPG2, CEP350, APLP2, TNC, SDC1, CCDC80, PKN2, GPC1, CFH, AP1G1, TUBB3, NPM1, KRT2, NCKAP1, HSPA8, MAN2A1, SPTAN1, VCL, MYH9, IPO5, ACLY, DIAPH1, KCNQ1, CP, ROCK1, S100A6, CD109, ACTB, FAT2, JAG1, NID1, TUBB4B, TMEM132A, IGK, PCDH1, FRAS1, PTPRF, FAT1, GLG1, SDC4, CCT5, TUBA1C, IPO7, OAS3, ACTN4, MANBA, GAPDH, RP1L1, ALDOA, SRGN, COL17A1, TLN1, PTX3, CSE1L, KTN1, THBS1, LDHB, MET, LGALS3BP, L1CAM, CLSTN1, TIPARP, FN1, NUCLEOLIN, LTBP3, TINAGL1, SORL1, ATRN, TUT1, LDHA, COL6A1, TGFBR3, KRT10, PLXNA1, NUMA1, KRT9, RPH3AL, CCT3, NOTUM, ITGA3, APP, HMGCS1, EEA1, MYH10, TUBA1B, SEZ6L2, HSP90AB1, PDCD6IP, EEF2, HELLS, HYOU1, FAM153A, NRDC, TPR, DCD, OSTM1, KRT1, UBA1, VWA1, RRBP1, CEMIP, EEF1A1, SMDT1, FGFBP1, PLEC, ROCK2, PRSS23, FLNB
